Paper: PMC9523112
Source: Rummagene, which extracts columns of genes from supplementary tables. Genes are given as human symbols even where the study used another organism, and not in the table's order.

Column: fsurg-09-1021643.nxml--Unnamed_0
Caption: HU values were 337.93, 320.69, 320.80, 271.58 and 262.93 from C3 to C7 respectively (**Table 2**)  The comparison of HU in C3–C7 of the two groups of ACDF and ACHDFC3C4C5C6C7
Genes (5): C3 C7 C5 C4A C6
